Paper: PMC11487054
Source: Rummagene, which extracts columns of genes from supplementary tables. Genes are given as human symbols even where the study used another organism, and not in the table's order.

Column: 41467_2024_52863_MOESM4_ESM.xlsx-Fig_S6-Figure_S6C
Genes (91): BARD1, DHX58, GBP3, IFI44, HERC5, ARMCX1, OASL, IFIT2, TIFA, ALPL, ISG15, IFIT3, ACO1, USP18, MX2, SHCBP1, IDO1, HEBP1, EPSTI1, TNFSF13B, ADGRE1, TLR3, GBP7, SLFN5, VNN2, RNF213, PLA2G4C, IL18RAP, IFI6, CLEC4D, CMKLR1, LYPD8, GPR84, OAS3, RSAD2, EGF, RTP4, RIGI, DDX60, IL1RN, SLFN12, XAF1, IFI44L, SIGLEC1, IFIT5, ATP9A, PARP15, SLC43A3, JUP, DYSF, PLSCR2, SHROOM4, EIF2AK2, FAM89A, LRRN2, SEMA6B, SAMD9, PLAC8, MR1, OAS2, CD274, ETV7, HERC6, CASP5, IFIH1, OAS1, FCGR1A, GBP6, CORO2A, SEMA6D, APOL6, IRF7, SLFN13, DBF4B, APOL2, IFI27, PARP14, PTGR1, PTX3, CSF1, SDC3, MCEMP1, MOCOS, MX1, S100A12, DDX60L, FBXO6, PROK2, PML, TMBIM6, LGALS3BP
